Paper: PMC10804447
Gene lists read by software from the paper's tables and supplementary files (Rummagene). Names were converted to human gene symbols, whatever the organism studied; row order is not kept.

Column: NIHMS1959626-supplement-Supplementary_Material.pdf-0-Affected_Gene
Genes (25): DSP, PRDM16, TMEM43, TBX20, SGCD, PKP2, DSC2, ACTC1, RBM20, PLN, MYH7, FLNC, DSG2, EMD, TNNI3, BAG3, TNNT2, MYBPC3, TTN, FKRP, TPM1, DMD, TNNC1, JPH2, LMNA

Column: NIHMS1959626-supplement-Supplementary_Material.pdf-1-Affected_gene
Genes (8): FKRP, PRDM16, LMNA, MYBPC3, DMD, TTN, BAG3, MYH7

Column: NIHMS1959626-supplement-Supplementary_Material.pdf-3-Affected_Gene
Genes (21): DSG2, ACTC1, DMD, PKP2, TNNC1, LMNA, EMD, TPM1, PRDM16, MYBPC3, PLN, SCN5A, TNNT2, DES, BAG3, MYH7, FLNC, DSC2, RBM20, DSP, TTN

Column: NIHMS1959626-supplement-Supplementary_Material.pdf-4-Affected_gene
Genes (6): FLNC, LMNA, DMD, MYH7, TTN, EMD
